Gene lists read by software from the paper's tables and supplementary files (Rummagene). Names were converted to human gene symbols, whatever the organism studied; row order is not kept.

Genes (231): PARVB, TKT, LPL, CFH, DNM1, ALAD, SERPINA10, THBS1, ANGPTL2, NID1, APOM, ITGBL1, C1R, ADAMTS1, INHBA, KRT25, PAH, TGFB2, SERPINC1, FN1, COL18A1, HBB, MLX, H2BC18, WNT5A, TIE1, ANGPT1, CDH5, IGFBP4, NEO1, XPNPEP1, ARPC5, AEBP1, DAPK2, ASS1, APOC3, ANGPTL3, LTF, PLAT, CPN1, ITIH4, LUM, HTRA1, MATN3, VTN, NRP1, COLEC10, PRG4, PPP2R1A, LGALS3BP, IGFBP5, SRPX, PLA1A, LOXL2, APOH, HGD, DCN, MMP9, LTBP4, A1BG, TPM1, PPP1CA, AMY1C, CNTN1, FMOD, CALU, FGL1, OGN, TPM3, SCARA5, DMBT1, AHCY, FGA, PCOLCE, ENO3, IGFBP3, VCAN, QSOX1, COL11A1, PSMB7, CCDC80, TMEM132C, FST, NRP2, CDH13, NME3, THBS3, CFI, ACTB, ABI3BP, ALDH1L1, ABHD16A, TNN, RNASE4, INS-IGF2, UGP2, CAP1, BHMT, C6, BGN, THBS2, F10, GALK1, LAMA3, ACTA2, CLEC3B, BMP1, SERPINF1, ITIH1, NFASC, HSPG2, ENPP2, ADAMTSL2, VWF, AKR1C3, F13A1, IGLL5, NID2, PTPRD, EML2, MAT1A, GPC1, LTBP1, FAT4, N4BP1, FEN1, TUBA1B, APOA1, GSTZ1, EXT1, ITM2B, HPX, PCBP4, ECM1, LTBP2, ALDH1A1, GSTM3, SHBG, MASP1, CORO1C, HABP2, PPEF1, OLFML3, C8B, COL4A2, MST1, ASPN, S100A1, AP1G2, COL14A1, PKM, EFEMP2, C2, GALE, SERPINE1, VEGFC, CAPZB, FBN1, EXT2, HGFAC, APP, CLEC11A, ADAMTS13, TTC38, C3, VNN1, NAP1L4, C9, MYL6, CCN2, ERICH1, MAPRE2, SCUBE3, HBG2, CLSTN1, NOTCH3, MTHFD1, SERPIND1, MYOC, TEF, SORD, EFEMP1, COMP, C7, ARF5, EEF1A1, PLG, TFPI, C4BPA, CORO1A, HAPLN1, POSTN, APOE, NPEPPS, LTBP3, TIMP2, FBLN1, FBLN5, PTPRS, TIMP1, LCAT, RRBP1, AHSG, ITIH2, GSTA1, PGAM1, DCTN2, PDE5A, CKM, TNC, DHRS11, TGFBI, ADIPOQ, ITIH3, RGN, TGFB1, PLTP, IGFBP2, SRGN, PTGES3, THBS4, MMP2, ADSL, TMOD2, FHL1, TF, CPXM2, SERPINE2, MAPK10, APOB, FGB
Column: 13287_2019_1516_MOESM5_ESM.xlsx-Additional_Table_S2-Unnamed_26
Caption: the 673 proteins, 270 were enriched at least twofold changes (p value of < 0.0**5**)  Additional file 5: Table S2. TMT labelled MS-based proteomic analysis of the hBM-MSC-EV 2-fold enriched dataset

Paper: PMC6921509
